Paper: PMC5525255
Source: Rummagene, which extracts columns of genes from supplementary tables. Genes are given as human symbols even where the study used another organism, and not in the table's order.

Column: 12943_2017_696_MOESM7_ESM.xls-Sheet1-gene
Caption: subjected to RNA-Seq analysis performed by our research group (Fig. 3a and Additional file **7**)  Differentially expressed genes of RNA-seq in our Cohort. (XLS 2231 kb)
Genes (873): AACS, ABAT, ABCA3, ABCA6, ABCA8, ABCA9, ABCF2, ABHD16A, ABHD2, ACACB, ACOT4, ACSL1, ACSL3, ACTG2, ACTR1A, ACTR2, ADAM19, ADAM9, ADAMTS1, ADAMTS15, ADAMTS5, ADIPOQ, ADIPOR1, ADRB1, AEBP1, AGL, AGR2, AGRN, AGT, AHCY, AIF1L, AKR1A1, AKR7A3, ALDH18A1, ALDH1A1, ALDH1B1, ALDH3B2, ALG8, ALOX5, ALOX5AP, ANGPT1, AOC3, AP1B1, AP1M2, AP1S1, AP2S1, APH1A, APMAP, APOC1, APOD, APOL6, AQP1, AQP3, AQP5, AR, ARF1, ARFGEF3, ARHGDIB, ARL5B, ARPC2, ARSB, ARSI, ASAH1, ASCL2, ASF1B, ASPM, ASS1, ATAD2, ATF4, ATP5F1B, ATP5F1C, ATP5MC2, ATP6AP1, ATP6AP2, ATP6V0B, ATP6V1A, ATP6V1B2, ATP6V1G1, AZGP1, BAMBI, BASP1, BCAM, BCAS1, BCAT1, BEX1, BGN, BIRC5, BLVRB, BPGM, BPIFB1, BRI3BP, BSG, BST2, BUB1, BZW2, C14orf132, C1QA, C1QB, C1QC, C1QTNF5, C2CD4B, C3AR1, C5AR1, C7, CA12, CA2, CACNG4, CALHM5, CALML5, CALR, CALU, CAMK2N1, CAPN6, CAVIN2, CBX1, CBX2, CCDC8, CCL13, CCL19, CCL2, CCL28, CCL5, CCL8, CCN1, CCN2, CCN4, CCNB1, CCND1, CCNE1, CCNF, CCR1, CCT2, CCT3, CCT5, CCT7, CD14, CD2, CD38, CD4, CD53, CD74, CD79A, CD83, CD93, CD99, CDCP1, CDH11, CDK1, CDK12, CDK6, CDKN1A, CEBPB, CELSR2, CENPF, CERCAM, CERS6, CFB, CHCHD2, CHST1, CHST2, CIB1, CILP, CKAP2, CKAP4, CKS2, CLCA2, CLDN1, CLDN3, CLDN4, CLDN8, CLGN, CLIC1, CLIC6, CLSTN2, CNN1, COL12A1, COL17A1, COL1A1, COL3A1, COL4A1, COL5A1, COL5A2, COL6A1, COL6A2, COL6A3, COLGALT1, COPG1, COPS3, COX5B, COX6B1, COX7A2, CPE, CPXM1, CRABP1, CRABP2, CRIP1, CRISPLD1, CSF2RB, CSRP2, CST3, CST6, CSTB, CTSC, CTSD, CTSK, CTSL, CTSS, CX3CL1, CXCL10, CXCL12, CXCL13, CXCL14, CXCR4, CYB561, CYBA, CYBRD1, CYC1, CYCS, CYP1B1, CYP2J2, CYP4X1, DAD1, DCPH1, DCXR, DDB1, DDIT4, DDX21, DDX60, DEPDC1, DESI2, DGAT2, DHCR24, DHCR7, DIO2, DIO3, DIPK2A, DLG5, DLK1, DNAJC12, DNASE2, DOCK2, DPT, DSG3, DUSP1, DUSP10, DUSP4, DUSP5, E2F2, ECM1, EDF1, EDIL3, EEIG2, EFHD2, EFNB3, EGFLAM, EGFR, EGR1, EIF4A3, EIF4EBP1, ELF5, ELOVL1, ELOVL2, EMILIN1, EMP3, ENO1, EPCAM, EPHB4, EPPK1, EPRS1, ERBB2, ERGIC1, ERGIC3, ERP27, ERP29, EXOC2, F13A1, FABP4, FABP7, FADD, FAM78A, FAP, FASN, FCER1A, FCER1G, FGD3, FH, FIBIN, FKBP10, FKBP4, FKBP5, FN1, FOLR2, FOSL2, FPR3, FREM1, FRZB, FSCN1, FTL, FUCA1, FZD7, G6PD, GAA, GABRD, GABRP, GADD45B, GAPDH, GATM, GBP1, GBP4, GBP5, GCN1, GDE1, GET3, GFPT2, GFRA1, GLO1, GLUL, GLYATL2, GNS, GOT2, GPAA1, GPC6, GPR157, GPRC5A, GPT2, GPX3, GPX4, GRB14, GRB7, GREB1, GRN, GSDMD, GSR, GSS, GSTP1, GTF3A, GUSB, GZMA, H1-1, H1-2, H1-4, H1-5, H1-6, H2AC12, H2AC13, H2AC14, H2AC16, H2AC17, H2AC25, H2AC4, H2AZ1, H2BC12, H2BC13, H2BC17, H2BC26, H2BC3, H2BC5, H3C1, H3C10, H3C11, H3C2, H3C3, H4C13, H4C2, H4C8, HACD3, HBB, HES2, HIGD1A, HLA-A, HLA-DRA, HLA-DRB1, HM13, HMGA1, HMGB3, HMGCS2, HMOX1, HOXB7, HPDL, HPSE, HSD17B10, HSPA5, HSPA9, HSPB1, HSPG2, HSPH1, IARS1, ICAM1, ID3, ID4, IDI1, IER5L, IFI27, IFI6, IFITM3, IGF1, IGF2, IGFBP6, IGFBP7, IL17RD, IL21R, IL2RG, IL7R, ILF2, IMPA2, IMPDH2, INHBA, INSIG1, IPO13, IRAK1, ISG15, ITGA11, ITGA3, ITGA5, ITGAL, ITGB2, ITM2A, ITPR3, JAK3, JCHAIN, JUN, JUNB, KANK4, KCNE4, KCNK3, KCNN4, KDELR2, KDM4B, KIT, KLF5, KLF6, KLHDC3, KLHDC7A, KNL1, KRT5, KRT6B, KRT7, KRT8, LAD1, LAMA3, LAMC3, LAMTOR2, LAPTM5, LASP1, LCK, LDHB, LEP, LGALS1, LGMN, LIFR, LIMK1, LMNB1, LMO4, LMOD1, LONRF2, LOXL1, LPCAT1, LRATD2, LRG1, LRP1B, LRP2, LRRC15, LRRC59, LTF, LYZ, M6PR, MAGED2, MAOA, MAOB, MBOAT2, MCCC2, MCM4, MDFI, MDK, MEX3A, MFAP4, MFAP5, MFSD2A, MGST1, MIF, MKI67, MMADHC, MME, MMP14, MMP15, MMP16, MMP3, MMP7, MMP9, MMRN1, MNDA, MOB1A, MOXD1, MRPL15, MRPL27, MRPL3, MRPL45, MRPL58, MRPS35, MS4A6A, MSMO1, MSN, MTCH2, MUCL1, MX1, MX2, MXRA5, MYDGF, MYL12B, MYO1F, NAXE, NCALD, NDP, NDRG1, NDUFA1, NDUFA13, NDUFAB1, NDUFB4, NDUFB7, NDUFS8, NES, NEU1, NIBAN2, NME1-NME2, NOP10, NPY1R, NTRK2, NUP210, NUP93, NUPR1, OAS3, OASL, OAT, OAZ1, OLFML2A, OLFML2B, ORMDL3, OSTC, OXCT1, P2RY1, P3H1, P4HB, PARP1, PCDH18, PCNA, PCSK1N, PDGFA, PDGFD, PDIA4, PDIA6, PDK4, PDZK1IP1, PEG10, PERP, PFKP, PGR, PGRMC1, PHB1, PHGDH, PHGR1, PHLDA2, PI15, PI3, PIGR, PIGT, PIK3AP1, PIK3R5, PIM1, PIM2, PIP, PKM, PKP1, PKP2, PLA2R1, PLAAT4, PLAT, PLAUR, PLEK, PLEKHO2, PLIN3, PLOD1, PLOD2, PLPP2, PLPP3, PLVAP, PLXNA1, PLXND1, PNP, POLR1F, POLR2G, POLR2K, POMP, POP7, POSTN, PPA1, PPARGC1A, PPIA, PPP1CA, PPP1R1B, PPP4C, PRDX1, PRDX3, PRDX4, PREB, PRKAA2, PRKACB, PRKCB, PRLR, PRR15, PRSS23, PSAP, PSAT1, PSMA4, PSMA5, PSMB1, PSMB3, PSMB4, PSMB5, PSMB6, PSMC3, PSMC4, PSMD3, PSMD8, PSME1, PTAFR, PTGES, PTN, PTPRC, PTTG1, PTTG1IP, PXDN, PYCARD, PYCR1, QSER1, RAB20, RAB31, RAB3B, RAC2, RAC3, RAMP3, RANGAP1, RAP2A, RARRES2, RASSF2, RCC2, REEP6, RFLNB, RGS10, RGS2, RHOB, RNF144B, RNF150, RNF181, RPL11, RPL27, RPL34, RPL35, RPL41, RPN1, RPN2, RPS17, RPS20, RPS5, S100A11, S100A14, S100A4, S100A9, S100B, SAA1, SACK1D, SACK1H, SAMD5, SAMHD1, SAMSN1, SAPCD2, SASH3, SCAND1, SCARA5, SCCPDH, SCD, SCG2, SCGB1D2, SCGB2A2, SCGB3A1, SCN2B, SCUBE2, SDC1, SDF2L1, SDHB, SDR16C5, SEC61A1, SEC61B, SECTM1, SELENOW, SEMA5A, SEPHS2, SERINC2, SERPINA1, SERPINA3, SERPINB5, SERPINE1, SERPINH1, SESN3, SF3B6, SFRP1, SFRP2, SH3BGRL, SHISA2, SHISA5, SIX1, SLC1A4, SLC22A17, SLC25A5, SLC2A10, SLC35F2, SLC38A10, SLC39A14, SLC39A6, SLC39A8, SLC3A2, SLC40A1, SLC44A4, SLC5A1, SLC61A1, SLC6A14, SLC7A2, SLC7A5, SLCO2B1, SLITRK6, SLPI, SMG5, SMIM22, SMIM30, SMOX, SNPH, SNX20, SOCS3, SORD, SORT1, SP6, SPARC, SPDEF, SPI1, SPOCK2, SPP1, SPR, SPRY2, SPTBN1, SPTSSB, SRD5A3, SRGN, SRPK1, SRXN1, SSR2, SSR4, ST14, STARD3, STARD7, STAT1, STC1, STC2, STEAP4, STIP1, STK38L, STMN1, STRAP, STT3B, SULF1, SURF4, SUSD2, SUSD3, SYCP2, SYK, SYNGR2, SYNM, SYP, TAGLN2, TAP1, TARS1, TAT, TAX1BP3, TBC1D9, TBX3, TCIM, TENT5C, TFCP2L1, TFDP1, TFF3, TFRC, TGFA, TGM2, THBD, THBS1, THBS2, THBS4, THEM6, THY1, TIMP1, TINAGL1, TK1, TM4SF1, TM7SF3, TM9SF2, TMED2, TMED3, TMEM119, TMEM123, TMEM164, TMEM26, TMEM38A, TMEM54, TMEM9, TMPRSS2, TMSB15A, TMSB4X, TMX1, TNFAIP6, TNFRSF1B, TNN, TNS3, TP63, TPI1, TPM3, TPMT, TRARG1, TREM2, TRIB1, TRIB3, TRIM2, TSC22D3, TSKU, TSPAN13, TSPAN15, TTK, TTYH3, TUBA1B, TUBB, TUBB4B, TXN, TXNDC5, TXNIP, UBA52, UBE2C, UBE2L6, UBE2T, UBE2Z, UBL5, UBXN10, UGCG, UGT8, UNC93B1, UQCRC1, UQCRFS1, UTP18, VARS1, VASP, VCAN, VDAC3, VEGFD, VPS18, VSIG4, VWA1, WFDC2, WIF1, XBP1, YES1, YWHAB, YWHAH, ZG16B, ZNF208, ZNF518B, ZNF689, ZNF703

Column: 12943_2017_696_MOESM3_ESM.xls-downregualted_genes_in_Cohort_I-Unnamed_1
Caption: were selected from GEO data and were analysed in this study. In cohort I (GSE2165**3**)  Differentially expressed genes in Cohort II. (XLS 8892 kb)
Genes (2195): A2M, AADAC, AAMDC, AASS, ABCA1, ABCA5, ABCA6, ABCA8, ABCA9, ABCB5, ABCB6, ABCC6, ABCC9, ABCD2, ABCF2, ABHD14B, ABHD5, ABHD6, ABI3BP, ABL1, ABLIM1, ABLIM3, ABTB1, ACAA2, ACACB, ACAD11, ACADL, ACADS, ACADVL, ACAP1, ACAT1, ACBD4, ACKR1, ACO1, ACOT1, ACOX1, ACSL1, ACSL4, ACSL5, ACSM5, ACSS2, ACSS3, ACVR1C, ACVR2A, ACVRL1, ACYP2, ADAM33, ADAMTS1, ADAMTS15, ADAMTS18, ADAMTS2, ADAMTS3, ADAMTS5, ADAMTS9, ADAMTSL3, ADAMTSL4, ADCY3, ADCY4, ADCY5, ADCY6, ADCYAP1R1, ADD1, ADD3, ADGRA2, ADGRA3, ADGRD1, ADGRD2, ADGRF5, ADGRL2, ADGRL3, ADGRL4, ADH1A, ADH1B, ADH1C, ADH5, ADHFE1, ADI1, ADIPOQ, ADIRF, ADK, ADM, ADM5, ADRA1A, ADRA2A, ADRB1, ADRB2, AFAP1L1, AGFG1, AGPAT2, AGRN, AGTR1, AHNAK, AIF1L, AIFM2, AK2, AK3, AK4, AKAP1, AKAP12, AKAP19, AKIRIN2, AKR1C1, AKR1C2, AKR1C3, AKR1C4, AKT2, AKT3, ALAD, ALDH1A1, ALDH1A2, ALDH1A3, ALDH1L1, ALDH2, ALDH3A2, ALDH4A1, ALDH6A1, ALDH7A1, ALDOC, ALKAL2, ALPG, ALPK3, ALPL, ALS2CL, AMOTL1, AMOTL2, AMT, ANG, ANGPT1, ANGPTL1, ANGPTL2, ANGPTL4, ANGPTL8, ANK2, ANKDD1A, ANKRD11, ANKRD20A1, ANKRD29, ANKRD33B, ANKRD35, ANKRD40, ANKRD53, ANKRD65, ANKS6, ANO2, ANO3, ANO6, ANTXR2, ANXA1, ANXA11, ANXA2, ANXA3, ANXA5, AOC2, AOC3, AOX1, APBA1, APBB1, APBB2, APCDD1, APOB, APOD, APOL3, APOL6, APOLD1, AQP1, AQP7, ARAP3, ARB2A, ARG2, ARGLU1, ARHGAP10, ARHGAP17, ARHGAP20, ARHGAP21, ARHGAP23, ARHGAP24, ARHGAP26, ARHGAP29, ARHGAP31, ARHGAP42, ARHGAP6, ARHGEF10, ARHGEF15, ARHGEF17, ARHGEF28, ARHGEF4, ARHGEF40, ARHGEF6, ARHGEF7, ARID4A, ARID5B, ARL2, ARL4A, ARL4D, ARLN, ARMCX4, ARRB1, ARRDC3, ARRDC4, ASB1, ASPA, ASPH, ASPNAT, ASS1, ASXL1, ATF3, ATOH8, ATP1A2, ATP2A2, ATP2B4, ATP5F1B, ATP8B4, ATPAF2, ATXN1L, ATXN2, AVPI1, AVPR1A, AVPR2, AXIN2, AXL, AZI2, B4GALT1, B4GALT6, BAALC, BACE1, BANK1, BBS9, BCAR3, BCHE, BCKDHB, BCL2, BCL2L2, BCL6, BCL6B, BDH2, BDKRB2, BEND7, BEST1, BHLHE41, BHMT2, BIN1, BIN3, BMP2, BMP6, BMPER, BMX, BNIP2, BNIP3L, BOC, BOK, BPNT2, BRI3, BTBD6, BTD, BTF3, BTG1, BTG2, BTNL9, C10orf90, C11orf58, C11orf96, C14orf180, C16orf86, C16orf89, C19orf12, C1QTNF1, C1QTNF7, C1QTNF9, C1R, C1S, C1orf115, C1orf198, C1orf21, C22orf39, C2CD2, C2CD4B, C3, C4orf46, C6, C7, C8orf34, CA3, CA4, CABLES1, CABP1, CACHD1, CACNA2D1, CADM3, CALB2, CALCOCO1, CALCOCO2, CALD1, CALHM5, CALM1, CAMK1, CAMK2D, CAPN11, CAPN2, CAPN3, CAPN5, CAPN6, CARD6, CARHSP1, CASP10, CASP12, CASP4, CASQ2, CAST, CASTOR1, CAT, CAV1, CAV2, CAVIN1, CAVIN2, CBX6, CBX7, CC2D2A, CCBE1, CCDC107, CCDC178, CCDC3, CCDC50, CCDC68, CCDC69, CCDC71L, CCDC80, CCDC82, CCDC85A, CCDC92, CCL13, CCL14, CCL2, CCL28, CCL8, CCM2L, CCN1, CCN5, CCND2, CCNDBP1, CCNG1, CCNH, CCNI, CCNL1, CD164, CD200, CD209, CD248, CD300LG, CD302, CD34, CD36, CD40, CD59, CD81, CD93, CD99L2, CDADC1, CDC14B, CDC37L1, CDC42BPA, CDC42EP2, CDC42EP4, CDH23, CDH5, CDIP1, CDKN1C, CDKN2C, CDNF, CDO1, CDON, CDS2, CDV3, CEBPA, CEBPB, CEBPD, CELF2, CEP112, CEP126, CEP63, CEP68, CES1, CES2, CETP, CFAP300, CFAP410, CFAP69, CFD, CFH, CFHR2, CFI, CFL2, CFLAR, CGGBP1, CH25H, CHCHD10, CHKB, CHL1, CHMP1B, CHP1, CHPT1, CHRDL1, CHST3, CHST7, CIB2, CIDEA, CIDEC, CIRBP, CITED2, CKB, CKMT2, CLCN6, CLCNKB, CLDN11, CLDN22, CLDN5, CLDND1, CLDND2, CLEC14A, CLEC1A, CLEC3B, CLEC4G, CLIC2, CLIC4, CLIC5, CLIP1, CLIP3, CLIP4, CLK1, CLMP, CLN8, CLU, CLYBL, CMA1, CMTM7, CNBP, CNKSR2, CNN1, CNOT4, CNP, CNR1, CNRIP1, CNTNAP3, COBLL1, COL14A1, COL15A1, COL17A1, COL1A1, COL25A1, COL4A1, COL4A2, COL5A3, COL6A1, COL6A2, COL6A6, COLEC11, COMMD6, COMT, COPS2, COPZ2, COQ10A, COQ8A, CORO1C, CORO2B, COX4I1, COX4I2, COX7A1, CPA1, CPAMD8, CPE, CPEB1, CPED1, CPM, CPNE2, CPNE8, CPQ, CPS1, CPXM1, CPXM2, CRBN, CREB1, CREB5, CREBL2, CREBRF, CRHBP, CRIM1, CRK, CRTAC1, CRTAP, CRTC3, CRY2, CRYAB, CRYBG3, CS, CSAD, CSDE1, CSF1, CSN1S1, CSNK1E, CSNK2A2, CSRNP1, CSRP2, CTDSP1, CTDSP2, CTF1, CTIF, CTNNAL1, CTSF, CTSG, CTTNBP2, CUTC, CX3CL1, CXCL12, CXCL14, CXCL2, CYB5D2, CYB5R3, CYBRD1, CYGB, CYP11A1, CYP26B1, CYP2U1, CYP3A4, CYP46A1, CYRIA, CYSTM1, CYYR1, CZIB, DAAM1, DAAM2, DAB2, DAB2IP, DACT2, DAPK2, DCAF1, DCAF5, DCBLD2, DCHS1, DCLK1, DCN, DCP1A, DCT, DCTN2, DCTN6, DCUN1D3, DCUN1D4, DDAH2, DDIT4L, DDR2, DDX19A, DDX24, DDX3X, DEFB1, DEFB132, DEMA1, DENND2A, DENND5A, DEPP1, DES, DGAT2, DHDDS, DHRS12, DHRS3, DIAPH2, DIO3, DIP2C, DIPK1A, DIPK2A, DIPK2B, DIS3, DIXDC1, DLC1, DLL1, DMD, DMGDH, DMRT2, DMRT3, DMTN, DNAAF9, DNAH1, DNAH9, DNAJB4, DNAJC18, DNAJC27, DNASE1L3, DNMBP, DNTTIP2, DOC2B, DOCK1, DOCK11, DOCK6, DOK1, DPP4, DPP6, DPT, DPY19L2, DPYSL2, DSEL, DST, DTX1, DTX4, DUSP1, DUSP22, DUSP3, DUSP6, DUSP7, DYNC1LI2, DYNC2H1, DZIP1L, EBF1, EBF2, EBF3, ECH1, ECHDC1, ECHDC2, ECHDC3, ECM2, ECRG4, ECSCR, EDA, EDN1, EDNRB, EEF1A1, EEF2, EEPD1, EFCAB14, EFEMP1, EFEMP2, EFNA5, EFNB1, EGFL7, EGFL8, EGFLAM, EGFR, EGR1, EGR2, EGR3, EHBP1, EHD2, EIF1, EIF1B, EIF2D, EIF2S1, EIF3A, EIF3D, EIF3F, EIF3K, EIF3L, EIF4A1, EIF4B, EIF4E3, EIF4EBP2, EIF5, ELAC1, ELK3, ELL2, ELMOD3, ELOA, ELOVL3, ELOVL5, EMCN, EMILIN2, EML3, EMP1, EMSY, EMX2, ENG, ENPEP, ENPP2, ENSA, ENTREP1, EOGT, EPAS1, EPB41L1, EPB41L2, EPB41L3, EPB41L4B, EPB42, EPDR1, EPHB6, EPHX1, EPHX2, EPM2A, EPS8, ERAP1, ERC1, ERG, ERICH1, ERRFI1, ESAM, ESD, ESYT1, ETF1, ETFA, ETFB, ETFDH, ETS2, EVC2, EXOC6B, EXOC7, EYS, EZH1, F10, F13A1, F3, F8, FAAP20, FABP4, FABP5, FADS3, FAHD2A, FAM107A, FAM110D, FAM117A, FAM124A, FAM13A, FAM13C, FAM149A, FAM162B, FAM168B, FAM171A1, FAM184A, FAM20A, FAM219B, FAM228A, FAM228B, FAM241A, FAM43A, FAM47E, FAM89A, FASN, FAT2, FAT4, FAXDC2, FBLN1, FBLN2, FBLN5, FBXL3, FBXL7, FBXO16, FBXO31, FBXW7, FCGRT, FDFT1, FDX1, FER, FERMT2, FEZ1, FEZ2, FFAR4, FGD4, FGF1, FGF10, FGF2, FGF7, FGFBP2, FGFR1, FGFRL1, FGL2, FHIT, FHL1, FHL5, FIGN, FILIP1L, FITM2, FKBP5, FLII, FLNC, FLRT2, FLT1, FLT4, FMO2, FMO3, FMOD, FNDC3B, FNDC4, FNDC5, FNIP2, FNTA, FOLR2, FOS, FOSB, FOXJ2, FOXN3, FOXO1, FOXO3, FOXO4, FOXP2, FREM1, FRMD1, FRMD3, FSTL1, FSTL3, FTO, FXYD1, FXYD6, FYN, FYRD1, FZD4, FZD5, G0S2, GAB2, GABARAPL1, GABRE, GADD45B, GALNT15, GALNT16, GALT, GAREM1, GAS6, GAS7, GBE1, GBP2, GCOM1, GCSH, GDF10, GDF5, GDPD5, GEM, GFOD1, GFPT2, GFRA2, GGTA1, GHR, GID4, GIMAP1, GIMAP1-GIMAP5, GIMAP6, GIMAP8, GINM1, GIPC2, GJA4, GJC2, GLDN, GLI1, GLS, GLUD1, GLUD2, GLYAT, GLYCTK, GNA11, GNAI1, GNAL, GNAQ, GNE, GNG11, GNG12, GNG2, GNG7, GNL1, GNS, GOLGA4, GOLGA8A, GPAM, GPBAR1, GPC3, GPD1, GPER1, GPIHBP1, GPLD1, GPM6B, GPR146, GPR153, GPRASP1, GPRC5B, GPX3, GRK3, GRK5, GSN, GSTM1, GSTM2, GSTM3, GSTM4, GSTM5, GTF2H1, GTPBP2, GULP1, GYG2, GYPC, GYS2, H3-3A, H6PD, HABP4, HADH, HADHA, HAS3, HBA1, HBB, HBEGF, HBG1, HBP1, HCAR3, HDAC5, HDLBP, HEBP2, HECA, HECTD1, HECTD3, HEG1, HEPACAM, HHIP, HIBADH, HIBCH, HIC1, HIF3A, HIGD1B, HIPK2, HIPK3, HIVEP2, HLA-E, HLF, HMBOX1, HMCES, HMCN2, HNMT, HNRNPDL, HOGA1, HOOK2, HOXA10, HOXA2, HOXA3, HOXA4, HOXA5, HOXA7, HOXD4, HP, HP1BP3, HRCT1, HRH1, HSD11B1, HSD17B11, HSDL2, HSPA12A, HSPA12B, HSPB2, HSPB6, HSPB7, HSPB8, HSPG2, HTRA3, HUNK, HUWE1, HYAL1, HYCC1, HYI, ICAM2, ID3, ID4, IDH3A, IDNK, IFI16, IFNAR1, IFNGR1, IFRD1, IGBP1, IGF1, IGF2, IGFBP6, IGSF10, IL11RA, IL15RA, IL17D, IL1R1, IL33, IL6, IL6R, IL6ST, ILK, IMMP2L, INHBB, INKA2, INMT, INPP1, INPP5K, INSR, INTS10, IPO11, IPO5, IQCN, IQSEC1, IQSEC3, IRAK2, IRAK3, IRS1, IRS2, IRX1, ISCU, ISM1, ITFG2, ITGA1, ITGA6, ITGA7, ITGA9, ITGB1BP1, ITIH5, ITM2A, ITM2B, ITSN1, ITSN2, JADE1, JAK1, JAM2, JAM3, JAZF1, JHY, JUN, JUNB, JUND, KALRN, KANK1, KANK2, KANK3, KANSL1L, KARS1, KAT2B, KAZN, KBTBD11, KCMF1, KCNA2, KCNAB1, KCNB1, KCNIP2, KCNJ8, KCNQ4, KCTD12, KCTD9, KDR, KIAA0408, KIAA1328, KIF13A, KIF1B, KIF1C, KIF25, KIF26A, KIF7, KIRREL1, KIT, KIZ, KL, KLB, KLC1, KLF10, KLF11, KLF13, KLF15, KLF2, KLF3, KLF4, KLF6, KLF8, KLF9, KLHDC1, KLHDC8B, KLHL13, KLHL21, KLHL29, KLHL31, KLHL36, KLHL5, KMT2A, KMT2B, KSR1, L3HYPDH, LAIR1, LAMA2, LAMA3, LAMA4, LAMB2, LAMB3, LAMC1, LARP6, LATS2, LCA5, LCAT, LDB2, LDHB, LDHD, LEP, LEPR, LETMD1, LGALS12, LGALS3, LGI4, LHCGR, LHFPL6, LHX6, LIFR, LILRB5, LIMA1, LIMCH1, LIMS2, LIPE, LIX1L, LMBRD1, LMNA, LMO2, LMO3, LMOD1, LONRF1, LONRF3, LOXL4, LPAR1, LPAR6, LPCAT4, LPIN1, LPL, LRCH1, LRFN5, LRIG3, LRP1, LRP1B, LRP3, LRRC2, LRRC32, LRRC34, LRRC8C, LRRFIP1, LRRN3, LRRN4CL, LRRTM2, LSS, LTBP4, LTK, LUZP1, LVRN, LYAR, LYNX1, LYRM1, LYVE1, MAB21L1, MAF, MAFF, MAGI1, MAMDC2, MAML2, MAMLD1, MAN1A1, MAN2A2, MAN2C1, MAOA, MAOB, MAP1A, MAP1B, MAP1LC3B, MAP1LC3C, MAP2K1, MAP2K5, MAP3K20, MAP3K5, MAP3K6, MAP3K8, MAP4, MAP7D1, MAP7D3, MAPK10, MAPRE3, MARK1, MASP1, MAST4, MBD2, MBNL1, MBNL2, MBP, MCAM, MCCC1, MCOLN3, MCTP1, MDFIC, MDH1, ME3, MECOM, MECP2, MEDAG, MEF2A, MEF2C, MEGF8, MEIS1, MEIS2, MEOX1, MEOX2, MESP1, MEST, MET, MFAP4, MFAP5, MFF, MFN2, MFNG, MGAT3, MGLL, MGST1, MICAL3, MICU3, MID1, MID2, MIEF1, MINDY2, MITF, MKNK1, MLX, MLXIPL, MMD, MME, MMGT1, MMP19, MMP27, MMP28, MMRN2, MOB3B, MOB3C, MOCS1, MORF4L1, MOSMO, MPDZ, MPL, MPPED2, MPRIP, MRAP, MRAS, MRC1, MRGPRF, MROH8, MS4A4A, MSRA, MSRB2, MSRB3, MSX1, MT1E, MT1H, MT1HL1, MT1M, MT1X, MTHFD1, MTMR10, MTREX, MTURN, MTUS1, MUSTN1, MXI1, MXRA7, MXRA8, MYADM, MYC, MYCBP2, MYCT1, MYEOV, MYH1, MYH10, MYH11, MYH14, MYL5, MYL6, MYL9, MYLIP, MYLK, MYO16, MYO1C, MYOC, MYOM1, MYRIP, N4BP2L1, NAALAD2, NAALADL1, NAB1, NAMPT, NAP1L1, NAP1L5, NATD1, NAV2, NAV3, NCALD, NCOA1, NCOA7, NDEL1, NDN, NDNF, NDRG1, NDRG2, NDUFA10, NDUFAF4, NDUFS4, NECTIN3, NEDD4L, NEDD9, NEGR1, NEK7, NES, NEUROG1, NEXN, NFAT5, NFE2L1, NFE2L2, NFIA, NFIB, NFIL3, NFIX, NFKBIZ, NGFR, NHEJ1, NHSL1, NIBAN1, NID1, NIPSNAP3B, NKAPL, NKIRAS1, NLGN1, NMB, NMNAT2, NMT2, NNAT, NNMT, NOB1, NOD1, NOP53, NOS3, NOSTRIN, NOTCH1, NOTCH2, NOTCH4, NOVA1, NOVA2, NPHP3, NPR1, NPR2, NPR3, NPY1R, NPY5R, NR1H3, NR2F1, NR3C1, NR3C2, NR4A1, NR4A2, NRBP2, NRG2, NRIP2, NRN1, NRP1, NRROS, NSA2, NSFL1C, NT5E, NTRK2, NTRK3, NUBPL, NUDT16, NUDT7, NYNRIN, OAF, OGFRL1, OGN, OLFM1, OLFML1, OLFML2A, OMD, OPTN, OSBPL1A, OSBPL9, OSGIN1, OSR1, OTUD1, OXCT1, OXTR, P2RY12, P2RY14, P3H2, PABIR1, PABPC4, PAK3, PALM, PALM2AKAP2, PALMD, PAM, PAMR1, PARD3, PARD3B, PARM1, PARP3, PARVA, PC, PCBP1, PCBP2, PCCA, PCDH18, PCDH19, PCDH9, PCDHGA1, PCGF5, PCK1, PCM1, PCNX1, PCOLCE2, PCSK5, PCSK7, PDE11A, PDE1A, PDE1C, PDE2A, PDE3A, PDE3B, PDE7B, PDE8A, PDE8B, PDE9A, PDGFD, PDGFRA, PDGFRB, PDGFRL, PDHA1, PDK2, PDK4, PDLIM1, PDLIM3, PDP2, PDXK, PDZD2, PDZD8, PDZRN3, PEA15, PEAK1, PEAR1, PECAM1, PECR, PEG3, PELI1, PELI2, PELO, PEMT, PENK, PEPD, PER1, PER2, PER3, PES1, PEX19, PEX5, PFKFB1, PFKFB3, PGA3, PGAP4, PGCKA1, PGD, PGM1, PGM5, PHF10, PHF3, PHGDH, PHKA2, PHLDA3, PHLDB1, PHLDB2, PHLPP1, PHYHD1, PHYHIP, PHYKPL, PI16, PICALM, PID1, PIGZ, PIK3CA, PIK3IP1, PIK3R1, PINK1, PINLYP, PIP4P2, PISD, PITPNB, PIWIL4, PJA1, PKD1L2, PKD2, PKDCC, PKIG, PKN3, PKP1, PLA2G2A, PLA2G4A, PLA2G5, PLA2R1, PLAAT3, PLAAT5, PLAC9, PLAGL1, PLCD1, PLCD3, PLCL2, PLCXD3, PLD1, PLEKHF1, PLEKHG5, PLEKHG6, PLEKHH2, PLEKHM1, PLEKHM3, PLIN1, PLIN4, PLIN5, PLOD2, PLP1, PLPP1, PLPP3, PLPP7, PLPPR1, PLS3, PLSCR4, PLTP, PLXNA4, PML, PMP22, PNMA6A, PNMA8B, PNPLA2, PNPLA7, PNRC1, PODN, POLR2E, POU2AF3, POU6F1, PPA1, PPARA, PPARG, PPARGC1A, PPL, PPM1A, PPM1L, PPP1CB, PPP1R12B, PPP1R12C, PPP1R14A, PPP1R15A, PPP1R16B, PPP1R1A, PPP1R1B, PPP2CB, PPP2R1B, PPP2R2A, PPP2R5B, PPP3CA, PPP3CB, PPP3CC, PPTC7, PRCD, PRDM16, PRDM2, PRDX6, PRELP, PREX2, PRICKLE2, PRIMA1, PRKACA, PRKAR2A, PRKAR2B, PRKD1, PRKD3, PRKN, PRNP, PRODH2, PROS1, PROX1, PRRG1, PRRG3, PRSS12, PRX, PRXL2A, PTCH1, PTEN, PTGDS, PTGER3, PTGER4, PTGFR, PTGIS, PTGR1, PTGS2, PTH1R, PTP4A1, PTPN11, PTPN14, PTPN21, PTPRB, PTPRG, PTPRM, PTPRS, PTX3, PXDC1, PXK, PYGL, PYGM, PYROXD2, QKI, QTMAN, RAB40B, RAB6B, RAB7B, RAB9A, RABL3, RAD23B, RADIL, RAI2, RALGAPA2, RAMP2, RAP1A, RAPGEF2, RAPGEF3, RARRES2, RASA3, RASD1, RASGRF2, RASGRP2, RASIP1, RASL10B, RASL12, RASSF3, RASSF9, RBFOX2, RBM7, RBMS1, RBMS2, RBMS3, RBP4, RBP7, RBPJ, RBPMS, RBPMS2, RCAN1, RCL1, RDH5, RDX, RECK, RELN, REM1, RERE, RERGL, RETREG2, RETSAT, REXO2, RFTN1, RFX2, RGCC, RGL1, RGMA, RGN, RGPD3, RGS2, RGS5, RGS6, RHEB, RHOBTB3, RHOJ, RHOQ, RHOU, RHOXF1, RIC8B, RILP, RILPL1, RILPL2, RIMKLB, RIPOR1, RNASE1, RNASE4, RND3, RNF11, RNF112, RNF125, RNF130, RNF145, RNF150, RNF157, RNF180, RNLS, ROBO3, ROBO4, ROCK1, ROCK2, ROM1, ROR1, RPA1, RPH3AL, RPL14, RPL15, RPL22, RPL27A, RPL38, RPL4, RPL5, RPL7, RPP30, RPS11, RPS15A, RPS20, RPS28, RPS6KA2, RPS6KA3, RPUSD4, RRAD, RRAGC, RRAGD, RRAS, RRAS2, RSL1D1, RSPO3, RTL5, RTN4, RUFY2, RUNDC3B, RUNX1T1, RUSC2, RYR3, S100A1, S100A10, S100B, S1PR1, SAA1, SAA2-SAA4, SAMD4A, SAMD5, SAMD8, SAP18, SART1, SASH1, SAT2, SATB1, SAV1, SBDS, SBF2, SC5D, SCARA5, SCD, SCML1, SCML2, SCN2B, SCN3A, SCN3B, SCN4A, SCN4B, SCN9A, SCRN2, SDC2, SDCBP, SDR39U1, SEC14L1, SEC31B, SEC62, SEL1L2, SELENBP1, SELENOP, SELP, SEMA3A, SEMA3C, SEMA3G, SEMA6A, SEMA6D, SENP3, SERBP1, SERINC1, SERPINF1, SERPING1, SESN1, SESTD1, SETBP1, SETD3, SETD7, SFRP1, SGCB, SGCE, SGCG, SGK2, SH2B3, SH2D3C, SH3BGRL2, SH3BP5, SH3D19, SH3GLB1, SH3KBP1, SHANK3, SHE, SHMT1, SHROOM4, SIAE, SIDT2, SIK2, SIK3, SIM1, SIRPA, SIRT2, SKAP2, SLC12A4, SLC16A2, SLC16A7, SLC19A3, SLC1A3, SLC1A7, SLC22A3, SLC22A6, SLC25A18, SLC25A20, SLC25A25, SLC25A27, SLC25A28, SLC25A3, SLC25A33, SLC25A34, SLC25A37, SLC25A42, SLC25A46, SLC25A6, SLC27A1, SLC29A1, SLC29A4, SLC35B4, SLC35C1, SLC35G1, SLC35G2, SLC41A1, SLC41A3, SLC48A1, SLC4A4, SLC6A16, SLC6A2, SLC7A10, SLC7A6, SLC9A9, SLCO1C1, SLIT2, SLIT3, SLK, SMAD2, SMAD3, SMAD6, SMAD9, SMARCA2, SMARCC2, SMIM10, SMIM3, SMOC2, SNCA, SNCAIP, SNCG, SNED1, SNN, SNRK, SNTA1, SNTB2, SNTG2, SNX1, SNX15, SNX21, SNX3, SNX33, SNX9, SOBP, SOCS2, SOCS3, SOCS5, SOD2, SOD3, SORBS1, SORT1, SOS1, SOS2, SOX15, SOX17, SOX5, SOX6, SOX7, SPACA9, SPAG8, SPAG9, SPARCL1, SPART, SPATA6, SPATA9, SPATS2L, SPEN, SPIDR, SPNS2, SPON1, SPRY1, SPRY2, SPRY4, SPRYD3, SPTAN1, SPTBN1, SPX, SRF, SRL, SRPX, SRSF4, SRSF5, SRSF8, SSBP2, SSC4D, SSPN, ST13, ST3GAL3, ST6GALNAC3, ST6GALNAC6, ST7, ST7L, STAB1, STARD13, STARD8, STARD9, STAT5A, STAT5B, STAT6, STBD1, STEAP1, STEAP2, STEAP4, STK32A, STK40, STOM, STOX1, STS, STX11, STX12, STXBP1, STXBP6, SUCLG1, SUN2, SV2B, SVEP1, SVIL, SWAP70, SYCE1, SYDE1, SYN2, SYNE1, SYNE3, SYNM, SYNPO, SYNPO2, SYTL4, TAB2, TACC1, TACC2, TACR1, TAF9, TAGLN, TAL1, TAMALIN, TANK, TBC1D13, TBC1D15, TBC1D25, TBC1D2B, TBC1D4, TBC1D9B, TBX15, TBX18, TBX5, TCEAL7, TCF15, TCF4, TCF7L1, TCF7L2, TCN2, TDRD10, TEAD1, TEF, TEK, TENM1, TENM3, TENT5A, TERF2IP, TESC, TESK1, TF, TFDP2, TFE3, TFPI, TFPI2, TGFBR2, TGFBR3, THAP6, THBD, THBS4, THRA, THRB, THRSP, THSD7B, THYN1, TIE1, TIMP2, TIMP3, TIMP4, TINAGL1, TIPARP, TJP1, TJP2, TK2, TKT, TLCD2, TLE1, TLE2, TLE4, TLN1, TLN2, TM4SF18, TM7SF2, TM9SF3, TMBIM1, TMCC3, TMED5, TMEM100, TMEM109, TMEM11, TMEM120B, TMEM129, TMEM132C, TMEM135, TMEM140, TMEM151B, TMEM170B, TMEM178A, TMEM200B, TMEM220, TMEM221, TMEM237, TMEM245, TMEM273, TMEM37, TMEM43, TMEM47, TMEM88, TMOD1, TMT1A, TMTC1, TNFAIP8, TNFRSF10D, TNFRSF21, TNFRSF8, TNFSF12, TNIP1, TNMD, TNN, TNNC2, TNNT3, TNPO1, TNRC6C, TNS1, TNS2, TOB2, TOLLIP, TOM1L2, TOR1AIP1, TPCN1, TPCN2, TPM2, TPO, TPPP, TPPP3, TPST1, TPT1, TRAK1, TRARG1, TRDN, TRHDE, TRIM16, TRIM8, TRIOBP, TRIP10, TRMT9B, TSC1, TSC22D3, TSHZ1, TSHZ2, TSKU, TSLP, TSPAN18, TSPAN3, TSPAN4, TSPAN6, TSPAN7, TTBK2, TTC28, TTC38, TTC7B, TUB, TUBB2A, TUBB6, TUBG2, TUT4, TWIST2, TXLNG, TXNL1, TYRO3, UACA, UBAP1, UBC, UBE2B, UBE2E3, UBL3, UBXN2A, UGP2, UNC13D, UQCRC2, USO1, USP25, USP53, USPL1, UST, UTP4, UTRN, UVRAG, VAMP2, VAMP3, VAPA, VAT1, VCL, VEGFB, VEGFC, VEGFD, VGLL3, VIM, VIP, VIPR1, VIT, VKORC1L1, VLDLR, VPS39, VPS51, VPS53, VSIR, VSTM4, VTI1B, VWA5A, VWF, WASF2, WASF3, WBP4, WDPCP, WLS, WNT11, WTAP, WTIP, WWOX, WWTR1, XPNPEP2, YAP1, YBX3, YPEL2, YPEL4, YPEL5, YWHAG, YY1, ZBED11, ZBED3, ZBTB16, ZBTB20, ZBTB4, ZBTB44, ZBTB47, ZC3H12C, ZC3H14, ZCCHC24, ZDHHC18, ZDHHC2, ZEB2, ZFAND5, ZFHX4, ZFP28, ZFP36, ZFP36L2, ZFP91, ZFPM2, ZFTA, ZFYVE9, ZHX3, ZNF106, ZNF117, ZNF219, ZNF331, ZNF354C, ZNF385D, ZNF394, ZNF395, ZNF423, ZNF436, ZNF438, ZNF471, ZNF502, ZNF503, ZNF510, ZNF518B, ZNF521, ZNF540, ZNF541, ZNF552, ZNF655, ZNF667, ZNF677, ZNF91, ZRANB1, ZSCAN18, ZSWIM9
